Paper: PMC8065135
Gene lists read by software from the paper's tables and supplementary files (Rummagene). Names were converted to human gene symbols, whatever the organism studied; row order is not kept.

Column: 41467_2021_22068_MOESM4_ESM.xlsx-A_Myoblasts_NGT_vs_T2D-Unnamed_2
Caption: Supplementary Data 1
Genes (509): ABCD1, ABL2, ACAA1, ACP2, ACP6, ACTMAP, ACYP1, ADPRHL1, ADRB2, AGPAT1, AIF1L, AK5, ALDH1L2, ALKBH3, AMACR, AMY1C, ANKRD6, ANO10, ANTKMT, ANXA11, ANXA4, ANXA5, ANXA6, AP2S1, AP3D1, AP5S1, APOC1, ARF4, ARFGAP1, ARHGAP11B, ARL4A, ATG9A, ATOSB, ATP6V0D1, ATP6V1F, ATP6V1G2, ATP6V1H, ATP8B2, ATPAF1, AZIN1, BAK1, BARD1, BBIP1, BBS12, BCAS4, BOD1L1, BRCA1, BRIX1, C1QTNF6, C1orf159, C1orf21, C4orf46, CABYR, CAND2, CASD1, CASP7, CCDC15, CCDC34, CCDC71, CCDC88A, CCNDBP1, CD44, CD47, CD99L2, CDC14B, CDC42BPA, CDC42BPB, CDK10, CEBPZ, CENPH, CENPU, CEP290, CEP44, CEP63, CEP78, CEP83, CERCAM, CFLAR, CHCHD4, CHPF2, CHST12, CHTF8, CKAP2, CLCC1, CLDND2, CLIP1, CLK1, CLSTN1, CMSS1, CNOT7, COG1, COG3, COL4A2, COLGALT1, COMMD5, COMMD9, COPG1, CPAP, CPLANE2, CPT2, CRCP, CRELD2, CROT, CSNK1A1, CSTF2, CSTF3, CTCFL, CTDSPL2, CUTC, CWC15, CYRIB, DAZAP2, DBI, DBNL, DBR1, DCAF6, DCTN1, DCTN5, DDX23, DEK, DENND11, DGCR2, DGKA, DHRS7B, DIAPH1, DMAC2, DNAJC3, DNAJC30, DNALI1, EDEM2, EHD2, EID1, EIF3D, ELL, ELOB, EMC10, EMC8, EMILIN1, EPAS1, ERAP2, ERGIC3, ERI2, ERMAP, EXO5, EXT2, FAM241A, FASTKD1, FBN2, FBXO3, FBXO6, FECH, FGD3, FHIP2B, FKRP, FOCAD, FRG1, FRMPD3, G6PC3, GALNT10, GALNT2, GAR1, GBA1, GFUS, GLG1, GLMP, GNB4, GOLGA7B, GPC2, GPX7, GRB10, GTF2H1, H2AC6, HAS2, HERC5, HLTF, HLX, HMGN5, HNRNPA2B1, HNRNPC, HPS1, HRAS, HSDL2, HSPA12A, HSPA14, HSPA1B, HSPA4L, HSPA9, IFI27L1, IFNAR1, IFT81, IKZF4, ILK, INCENP, INKA1, INTS5, INVS, IP6K1, IQCC, ITGB3BP, KCNB1, KCTD21, KCTD3, KIFAP3, KLHL21, LAMP2, LANCL1, LARP6, LCOR, LDAF1, LDOC1, LGALS3BP, LGALS8, LIMS2, LIPA, LMAN2L, LMF1, LMNB1, LMO7, LONP1, LPAR4, LPIN1, LRP10, LRRC49, LSM14B, LSS, LUC7L3, LYRM7, MAEA, MAGOH, MAMLD1, MAN1B1, MANBA, MAP2K4, MAP3K10, MAP3K6, MAPK1IP1L, MARCHF2, MBOAT7, MBTPS1, MDK, MED7, METTL3, METTL9, MFN2, MGA, MGAT1, MGRN1, MIB2, MICAL2, MID2, MIS18A, MITD1, MLLT6, MMD, MNS1, MORF4L1, MOSPD3, MPHOSPH10, MPRIP, MPZL1, MR1, MRPL14, MRPL42, MRPS31, MSH2, MTF2, MXD4, MYCBP, MYL10, NADSYN1, NAGPA, NASP, NBPF10, NBPF20, NBPF8, NEU1, NEXN, NFASC, NFIX, NICOL1, NOC3L, NRIP3, NSUN6, NUP107, NUP43, NXT1, OS9, OSBPL10, OSBPL2, OTUB1, OTUD5, OTUD6B, PAIP2, PAK1IP1, PARPBP, PAXBP1, PCMTD2, PCNA, PDS5B, PEPD, PEX14, PGAM5, PHRF1, PI4K2B, PIAS2, PIERCE1, PIGZ, PIP5K1C, PITRM1, PJA1, PLEKHF1, PLEKHH3, PLEKHM1, PLGRKT, PLOD3, PNISR, PNPLA8, POC1A, POLA2, POLD4, POLR1B, POLR1E, POLR1F, POLR2L, POMT1, PPIC, PPIG, PPM1M, PPP2R3C, PPP3CC, PRDX5, PREP, PRICKLE2, PRKRA, PRPF38A, PRPS1, PRPS1L1, PRR3, PTBP2, PTGER4, PTPA, PUS7L, PXK, RAB33B, RAB43, RAB9A, RASD2, RBBP8, RBCK1, RBIS, RBM12, RBM15, REPIN1, RETSAT, REX1BD, RHBDL2, RHNO1, RHOD, RHOG, RIPK1, RNF135, RNF180, RNF41, RNH1, RPAIN, RPAP3, RPF2, RPIA, RPRD2, RPS4Y1, RTL8B, RUSF1, SCAF11, SCARF2, SCN9A, SCPEP1, SEC11A, SEC31A, SELENOT, SEMA4F, SERINC3, SERPINI1, SERTAD2, SERTAD3, SF1, SIAH2, SINHCAF, SKA2, SKP2, SLC1A4, SLC24A3, SLC25A12, SLC25A23, SLC26A11, SLC35A2, SLC35D4, SLC36A1, SLC38A10, SLC39A4, SLC41A2, SMC2, SMCO4, SMPD1, SMURF1, SND1, SOCS4, SPNS1, SPSB2, SPTLC1, SREK1, SRPRA, SRSF5, SRSF8, STARD8, STAT3, STIM1, STMN1, STRBP, STRN4, SUCO, SUMF2, SUMO2, SUSD6, TACC2, TANGO6, TARS2, TBC1D17, TCTA, TCTN3, TDP1, TEAD2, TEAD4, TEX264, TEX9, TGFB1I1, THOC1, TIMM10, TIPIN, TIPRL, TM2D3, TM9SF1, TMC4, TMED3, TMEM126B, TMEM127, TMEM183A, TMEM184C, TMEM185A, TMEM248, TMEM39A, TMSB15A, TNFRSF1A, TNS1, TOR1B, TOR3A, TPM1, TPRKB, TPRN, TRAF4, TRAPPC13, TRIM32, TRIM33, TRIM35, TRIM41, TRPC4AP, TSR3, TUBGCP2, UBALD1, UBE2J2, UBE2T, UFD1, UFL1, ULK2, UNG, UTP14A, UTP15, UVSSA, VGLL4, VPS39, VPS54, VRK1, WASHC2C, WDHD1, WDR45, WDR81, XBP1, XPO1, YKT6, ZDHHC12, ZDHHC24, ZKSCAN2, ZNF106, ZNF22, ZNF256, ZNF266, ZNF343, ZNF415, ZNF500, ZNF559, ZNF580, ZNF583, ZNF593, ZNF688, ZNF79, ZNF93, ZNFX1, ZNHIT3, ZSWIM8, ZXDC

Column: 41467_2021_22068_MOESM4_ESM.xlsx-B_Myotubes_NGT_vs_T2D-Unnamed_2
Caption: Supplementary Data 1
Genes (30): ADPGK, ARPC3, ARSB, BRCA1, CCDC71, COPG2, FBN2, FECH, G3BP1, IFI27L1, INTS5, LACTB, MAEA, MAGOH, NBPF10, NBPF14, NBPF20, NBPF8, NSUN6, OXTR, PCMTD2, PITRM1, PPP2R2D, PSG4, SLC25A44, TDP1, UFD1, VPS39, ZNF664, ZNF701

Column: 41467_2021_22068_MOESM6_ESM.xlsx-E_MYOG_binding_in_downreg-Unnamed_1
Caption: Supplementary Data 3
Genes (1093): AAK1, ABHD8, ABI3BP, ABLIM1, ACACA, ACBD3, ACLY, ACO2, ACSL1, ACTA1, ACTA2, ACTC1, ACTN2, ACVR1B, ACVR2A, ADAMTS14, ADAMTS15, ADAMTS7, ADCY9, ADGRG1, ADPGK, ADPRM, ADRA2A, AFAP1, AFF2, AGO3, AGPAT5, AHR, AKAP13, AKAP6, ALDH1A1, ALDH1B1, ALDH1L1, ALPK3, ANKRD13C, AP1B1, AP3M1, APEX1, ARB2A, ARCN1, ARF3, ARF4, ARHGAP1, ARHGAP23, ARHGAP28, ARHGAP31, ARHGAP42, ARHGAP6, ARHGDIA, ARHGEF17, ARHGEF18, ARHGEF6, ARHGEF7, ARHGEF9, ARMCX3, ARNT2, ARPP19, ARPP21, ARRDC4, ARSD, ARSJ, ASB8, ASCC2, ATAD2B, ATF6B, ATG101, ATG4A, ATOH8, ATOSB, ATP10D, ATP1A2, ATP1B1, ATP2A1, ATP2A3, ATP6V0A1, ATP6V0C, ATP6V0D1, ATP6V0E2, ATP8B2, ATXN1, ATXN7L2, AVL9, B3GALT2, B3GALT6, B3GNT9, BABAM1, BAG2, BCAM, BCAR1, BCAT1, BCL2L11, BCL7C, BCR, BDNF, BEAN1, BFSP2, BICD2, BIN1, BLTP2, BPNT2, BRD4, BRF1, BTBD2, BTBD9, C11orf24, C11orf87, C12orf43, C14orf132, C16orf90, C1orf122, C1orf198, C2CD3, C5orf15, C6orf120, C6orf89, C8orf33, CACNA1S, CACNA2D1, CACNB1, CACNG4, CALD1, CALHM5, CALM1, CAMK2D, CAMP, CAP1, CAP2, CAPN15, CAPN6, CAPZB, CARNS1, CASKIN2, CASP2, CASQ2, CASS4, CASTOR1, CASTOR2, CASZ1, CAV3, CAVIN4, CBLB, CBX6, CCDC102B, CCDC124, CCDC141, CCDC3, CCDC32, CCDC6, CCDC85A, CCN2, CCN4, CCNB1IP1, CCNK, CCNY, CD200, CD99L2, CDC42BPB, CDC42EP1, CDC42EP2, CDC50A, CDH11, CDH8, CDIP1, CDK16, CDK5R1, CDKN1C, CDR2L, CEACAM19, CELF2, CEMIP, CEP170B, CETN2, CFL2, CHAMP1, CHD3, CHFR, CHRNG, CHSY3, CIAO2B, CIRBP, CKAP4, CKB, CLCN3, CLDN5, CLPP, CLSTN2, CMTM3, CMTM6, CNDP2, CNOT12, CNP, CNTN3, COA3, COA4, COBL, COG2, COG6, COG7, COL11A1, COL12A1, COL1A2, COL3A1, COL5A1, COL5A3, COL8A1, COMMD6, COMMD7, COPG1, COPS7A, COX15, CREBBP, CRIP2, CRKL, CRTC2, CRYAB, CSNK1G2, CSRNP2, CSRP1, CTAGE8, CTDSP2, CTNND1, CUEDC1, CXCL12, CXorf38, CYB5B, CYB5R1, CYRIB, CYTH3, CYYR1, DACT1, DAG1, DAZAP1, DBNDD2, DBNL, DCAF4, DCLK1, DCN, DDA1, DDOST, DEFB103A, DEFB106B, DENND2B, DLL1, DMD, DMPK, DNAJB2, DNAJB5, DNAJC12, DNAJC16, DNAJC30, DR1, DRD1, DSEL, DSTN, DUS1L, DUSP19, DUSP4, DUSP7, DUSP8, DYRK2, DZIP1, DZIP3, E2F4, ECE1, ECH1, ECM2, EDIL3, EFHD1, EFNB2, EHD2, EIF3F, EIF4EBP2, EIF4G3, ELAVL2, ELMO2, ELOA, EMC10, EMC6, ENOX1, EPB41L3, EPDR1, EPM2AIP1, ERBB3, ERCC2, ESYT1, EXOSC6, F13A1, FABP3, FAM114A1, FAM120AOS, FAM168B, FAM171A2, FAM219A, FAM222B, FAM234A, FAM78A, FASN, FAT1, FAT3, FBLIM1, FBLN7, FBN1, FBXL12, FBXO31, FEM1A, FERMT2, FGD4, FGF1, FGF7, FHL1, FHL3, FILIP1, FITM1, FJX1, FKBP14, FLNC, FLVCR2, FNBP1, FNDC3B, FNDC5, FOXK1, FOXK2, FOXO1, FOXO6, FRAS1, FRK, FRMPD1, FRY, FSCN1, FSTL3, FTO, FURIN, FYN, FZD2, G0S2, GAB2, GADD45G, GAL3ST4, GALNT2, GAREM1, GAREM2, GASK1B, GATAD2A, GBA2, GDI1, GGT1, GIPC1, GIT1, GLIS3, GLYR1, GMFB, GMPPA, GNE, GOPC, GOSR2, GPC1, GPC4, GPR153, GPRC5B, GRINA, GSN, GTF2B, GTF2H3, GTF3C1, GUCD1, GUCY1B1, GXYLT2, GYS1, H6PD, HACD1, HCN2, HDAC5, HDAC9, HDDC2, HEATR5A, HECTD3, HECTD4, HELZ, HES1, HES6, HEY1, HEYL, HGF, HIBADH, HIP1, HIP1R, HIVEP3, HJV, HMBOX1, HMCN1, HOMER1, HOXA1, HSBP1, HSD11B2, HSPB1, HSPB3, HSPB8, HTRA3, HTT, HYCC1, ID3, IDH2, IDI1, IFT43, IGF1R, IGFBP5, IGFBPL1, IL1R1, IL20RA, IL7R, IMPDH1, INF2, INHBA, INPP4B, INPPL1, INS, INSIG1, INTS1, INTS12, INTS15, INTS9, IQCF1, IQSEC1, IRS1, ITGA11, ITGA4, ITGA6, ITGAV, ITGB1BP2, ITGB6, ITPK1, JAG1, JAG2, JAM2, JAM3, JPH2, JPT1, JUND, JUP, KANK1, KAT6A, KATNB1, KCNB1, KCNE5, KCNH1, KCNJ2, KCTD10, KCTD2, KDELR2, KDM4A, KIAA1191, KIAA1549, KIAA1755, KIF13B, KIF2A, KIF3B, KIF5B, KIFAP3, KIT, KLF11, KLF12, KLF5, KLHDC3, KLHL30, KLHL31, KLHL41, KMT2D, KPNA4, KREMEN1, KRTAP1-5, LAMA2, LAMTOR3, LAPTM4B, LARS2, LBH, LDB3, LDHB, LDLRAD3, LEPR, LGR4, LHX8, LIMCH1, LIMD2, LMAN2, LMBR1, LMCD1, LMO7, LMOD3, LONRF1, LPAR1, LPAR4, LPCAT4, LPP, LRCH3, LRFN4, LRP12, LRP3, LRRC1, LRRC8B, LRRFIP1, LRRN1, LSM12, LSS, LYN, MACF1, MAF, MAGED1, MAGEF1, MAL, MAP1A, MAP1B, MAP1LC3C, MAP3K5, MAPKAPK2, MAPRE3, MARCHF1, MARCHF8, MARCKS, MARCKSL1, MARK4, MAST2, MAU2, MAVS, MAZ, MCMDC2, MCOLN1, MCRS1, MCU, MDC1, MDK, MED22, MED24, MED26, MED29, MED8, MEF2A, MEF2C, MEF2D, MEN1, MEX3D, MFAP3, MFN1, MICAL1, MICALL1, MICU1, MKX, MLEC, MLLT1, MLLT11, MLXIP, MMAB, MMGT1, MOB1B, MPRIP, MPV17L2, MR1, MRAS, MRC2, MRFAP1, MRPL4, MRPS17, MRTFA, MSL1, MSRB3, MSX2, MT1F, MTCL1, MTF1, MTMR9, MTSS2, MXRA5, MYADM, MYBPH, MYCL, MYDGF, MYH1, MYH2, MYH3, MYH8, MYL1, MYL11, MYL4, MYL9, MYMK, MYO10, MYO1C, MYOCD, MYOG, MYOM3, MYOZ2, MYPN, NAA60, NAALADL2, NACA, NACC1, NARF, NCAM1, NCKAP5L, NCLN, NCOA1, NCOR2, NDST1, NEB, NECTIN3, NES, NEU4, NEXN, NF2, NFAT5, NFKB1, NICN1, NID2, NOL9, NOMO2, NOMO3, NONO, NOP10, NOTCH3, NPNT, NPR3, NPTN, NPY1R, NR2F1, NREP, NRG1, NRN1, NTN4, NUAK1, NUAK2, NUMBL, OBSL1, OCA2, OGDH, OGFR, OLFM2, OLFML2A, OLFML2B, OR51G2, P3H1, P3H2, P4HA2, PAAF1, PACS2, PAFAH2, PAH, PALM, PAMR1, PANX1, PAPPA, PAQR5, PARD3B, PARL, PARP16, PCBP4, PCDH18, PCDH19, PCDH7, PCDHB14, PCDHGC3, PCGF3, PCNX3, PDE1C, PDE3A, PDGFB, PDGFRA, PDGFRB, PDIA5, PDLIM1, PDLIM4, PDLIM5, PDLIM7, PDXK, PDZRN3, PER2, PEX26, PGBD5, PGM5, PHF20L1, PHF21A, PHLDA2, PHLDA3, PHLDB1, PHLDB2, PHLPP2, PI4K2A, PIGS, PIK3C2B, PIK3R2, PITX1, PITX2, PKDCC, PKNOX2, PLA2R1, PLCB1, PLD3, PLEKHA1, PLEKHA6, PLEKHG2, PLEKHJ1, PLEKHM2, PLIN3, PLPP1, PLPP3, PLPPR2, PLXDC1, PLXND1, PMEPA1, PMM2, PNOC, POFUT1, POLR2D, POLR3H, POMK, POPDC1, POSTN, PPARD, PPME1, PPP1CA, PPP1R12B, PPP1R12C, PPP1R18, PPP1R3C, PPP2R1A, PPP2R5B, PPP6R1, PPP6R2, PRB4, PREPL, PRICKLE1, PRKAG3, PRKAR2A, PRKD1, PRKX, PRMT6, PRR14L, PRR16, PRRC1, PRRC2A, PRRC2B, PRRT4, PRRX1, PRSS23, PSMD11, PTGER2, PTGES3L-AARSD1, PTGFRN, PTPN13, PTPN21, PTPRQ, PUM1, PURB, PVR, PWWP3B, PXMP4, QKI, R3HDM2, R3HDM4, RAB1B, RAB5A, RAD23B, RAD54L2, RALBP1, RALY, RAP2C, RAPGEF1, RAPSN, RASA4B, RASSF2, RASSF4, RBBP4, RBFOX1, RBM15B, RBM18, RBM20, RBM24, RBM27, RCAN3, RCE1, REEP1, RELL1, RER1, RFTN2, RGMB, RHOA, RHOB, RHOBTB1, RIN2, RIOK2, RIOK3, RIPOR2, RITA1, RNF11, RNF122, RNF181, RNF217, RNF40, RNF43, RNF44, RNPEPL1, ROR1, RPAIN, RPF2, RPIA, RPL17, RPS6KB2, RRAS, RRBP1, RRP1B, RTL8C, RTN2, RTN4, RUSC2, RYR1, S1PR2, SBDS, SBF1, SC5D, SCAMP2, SCAP, SCARB2, SCD, SCN4A, SCO1, SCUBE3, SCYL1, SDC2, SDC3, SDHAF4, SEC31A, SEC61G, SEH1L, SELENON, SELENOW, SEMA3C, SEMA6A, SEMA6B, SEMA6C, SERPINH1, SETD5, SETD7, SFRP5, SGCA, SGCB, SGCD, SGPL1, SGTA, SH2B2, SH2B3, SH3GL1, SHD, SHISA2, SHISA4, SHISA6, SIDT2, SIM1, SIN3B, SIPA1L2, SIRT2, SIX2, SKIL, SKP2, SLC12A2, SLC16A2, SLC1A4, SLC25A16, SLC25A34, SLC25A6, SLC2A4RG, SLC30A6, SLC35D3, SLC40A1, SLC41A1, SLC4A3, SLC4A4, SLC5A12, SLC6A9, SLC7A1, SLC7A5, SLC9A8, SLCO4C1, SMARCC2, SMC5, SMG7, SMPX, SMURF1, SMYD1, SNAP23, SNTB1, SNX18, SNX29, SORBS1, SORBS2, SOX11, SOX4, SOX8, SPATA2, SPATS2L, SPPL2A, SPRY1, SPTBN1, SPTLC2, SREBF2, SRF, SRGAP1, SRPK3, SRPX2, ST8SIA2, STAC3, STAM, STARD3, STARD3NL, STK11, STK38L, STK39, STK40, STRADB, STRN3, STX12, SUGCT, SULF1, SYDE1, SYNE3, SYNPO, SYNPO2, SYNPO2L, SYPL2, SYT1, SYTL2, TACC2, TAF9B, TAMALIN, TBC1D10A, TBC1D16, TBC1D17, TBC1D24, TBC1D2B, TCAF1, TCAIM, TCEA3, TCF12, TCF3, TCF4, TCP11L1, TEAD2, TEAD3, TEAD4, TENM3, TEP1, TERF1, TERF2IP, TEX2, TF, TGFB3, THAP4, THBS2, THBS3, THSD1, TJP1, TM2D1, TMEM109, TMEM117, TMEM119, TMEM127, TMEM156, TMEM169, TMEM175, TMEM178A, TMEM26, TMEM263, TMEM39A, TMEM43, TMEM45A, TMEM47, TMEM94, TMSB10, TMTC1, TNC, TNFRSF21, TNIP1, TNK2, TNNC1, TNNI1, TNNT1, TNNT2, TNNT3, TNRC18, TNS1, TOM1L2, TOMM5, TOX3, TP53I11, TP53I3, TP53INP2, TPD52L1, TPM2, TPPP3, TPST2, TRAF3, TRAF4, TRAK1, TRIM8, TRPC4, TRPC4AP, TSC22D2, TSC22D3, TSEN34, TSPAN14, TSPAN15, TSPAN18, TSPAN31, TSPAN33, TSPAN9, TSPYL4, TTLL11, TTN, TTPAL, TTYH3, TUBB6, TUG1, TULP4, TXLNB, UBE2E2, UBE2I, UBE2Q1, UBE2V1, UBFD1, UBQLN1, UBTD2, UCP2, UHMK1, UNC45B, UNCX, URM1, USF3, USO1, USP2, USP53, UTS2R, UXT, VAMP7, VARS1, VASH2, VCAM1, VCAN, VCF1, VCL, VGLL2, VKORC1L1, VPS39, VPS4A, VRK3, VSTM4, WBP1L, WDR5, WDR5B, WDTC1, WIPF3, WIZ, WNT5A, WRNIP1, WWTR1, XBP1, XIRP1, YLPM1, YRDC, YTHDF3, ZBTB18, ZBTB47, ZC3H18, ZCCHC24, ZDBF2, ZDHHC5, ZDHHC8, ZEB2, ZER1, ZNF106, ZNF142, ZNF154, ZNF18, ZNF25, ZNF281, ZNF358, ZNF423, ZNF532, ZNF555, ZNF556, ZNF608, ZNF618, ZNF668, ZNF705G, ZNF81, ZXDC, ZZEF1

Column: 41467_2021_22068_MOESM6_ESM.xlsx-F_MYOG_bindning_in_upregulated-Unnamed_1
Caption: Supplementary Data 3
Genes (71): ABHD15, ARL5B, ARL6IP6, ASPRV1, BRWD3, C19orf18, CACUL1, CARNMT1, CCSAP, CDCA2, CEP128, CHST14, CPNE8, CREG2, CYP4V2, DDIAS, DENND6A, DHRS13, DRAXIN, E2F7, FAM180A, FAM199X, FLCN, GALM, GATC, GINM1, IQGAP3, KBTBD6, KIF24, KTI12, LCE3A, LSM11, MAMDC2, MARS2, MMS22L, MRPL10, MRPL52, NHLRC2, NOM1, NT5DC1, ORAI3, PATL1, PILRB, POLN, POLQ, QSOX2, RABL3, RBM12B, RNF149, RNF168, RTTN, SAAL1, SESTD1, SGF29, SIGLEC15, SLC16A13, SPRED1, SPTSSA, TBC1D20, TECR, TMCO4, TMEM18, TMSB15B, TTL, UBALD2, UBR7, UHRF2, VWCE, ZNF367, ZNF511, ZNF689

Column: 41467_2021_22068_MOESM5_ESM.xlsx-Sheet1-Sup_data_2_Spearman_correlation_between_gene_expression_and_DNA_methylation_in_human_myoblasts_of_CpG_sites_annotated_to_the_same_gene_N_26
Caption: Supplementary Data 2
Genes (324): ABL2, ACTMAP, ADPRHL1, ADRB2, AGPAT1, AK5, ALDH1L2, ALKBH3, ANKRD6, ANO10, ANTKMT, ANXA11, ANXA4, ANXA5, AP2S1, AP3D1, AP5S1, ARFGAP1, ARL4A, ATG9A, ATP6V0D1, ATP6V1F, ATP6V1G2, ATP6V1H, ATP8B2, AZIN1, BAK1, BARD1, BBIP1, BCAS4, BRCA1, C1QTNF6, C1orf159, C1orf21, CABYR, CAND2, CASD1, CCDC15, CCDC34, CCDC71, CCDC88A, CD47, CDC14B, CDC42BPB, CEBPZ, CEP290, CEP44, CEP63, CFLAR, CHCHD4, CHPF2, CKAP2, CLCC1, CLDND2, CLIP1, CMSS1, COG3, COL4A2, COMMD5, COMMD9, COPG1, CPLANE2, CPT2, CROT, CSNK1A1, CTDSPL2, CYRIB, DBI, DBNL, DBR1, DCAF6, DCTN1, DCTN5, DDX23, DEK, DENND11, DGCR2, DHRS7B, DIAPH1, DMAC2, DNAJC3, EDEM2, EHD2, EIF3D, ELOB, EMC10, EMC8, EMILIN1, EPAS1, ERGIC3, ERI2, ERMAP, EXO5, EXT2, FAM241A, FASTKD1, FBN2, FBXO3, FECH, FHIP2B, FKRP, GALNT10, GALNT2, GAR1, GFUS, GLMP, GNB4, GPC2, GPX7, GRB10, HAS2, HERC5, HLTF, HLX, HNRNPA2B1, HNRNPC, HRAS, HSDL2, HSPA12A, HSPA1B, HSPA4L, HSPA9, IFI27L1, IFNAR1, INCENP, IP6K1, IQCC, ITGB3BP, KCNB1, KCTD21, KCTD3, KLHL21, LANCL1, LCOR, LDAF1, LGALS8, LMAN2L, LMF1, LMNB1, LMO7, LONP1, LPAR4, LRRC49, LSM14B, LYRM7, MAEA, MAN1B1, MANBA, MAP2K4, MAP3K6, MBTPS1, MDK, MED7, METTL3, METTL9, MGA, MGAT1, MGRN1, MIB2, MID2, MIS18A, MITD1, MLLT6, MMD, MORF4L1, MOSPD3, MPZL1, MRPL42, MSH2, MXD4, MYCBP, NAGPA, NASP, NEU1, NEXN, NFASC, NUP43, OS9, OSBPL10, OTUB1, PAIP2, PAK1IP1, PAXBP1, PCMTD2, PCNA, PEX14, PGAM5, PHRF1, PI4K2B, PIAS2, PIERCE1, PIP5K1C, PITRM1, PLEKHH3, PLEKHM1, PNISR, POC1A, POLD4, POLR1B, POLR1E, POLR1F, POLR2L, PPIG, PPM1M, PPP2R3C, PPP3CC, PRDX5, PREP, PRICKLE2, PRPF38A, PRPS1L1, PRR3, PTPA, PUS7L, PXK, RAB33B, RAB43, RASD2, RBCK1, RBM12, RBM15, RETSAT, REX1BD, RHNO1, RNF41, RNH1, RPAIN, RPIA, RPRD2, SCAF11, SCARF2, SEC11A, SEC31A, SERINC3, SERTAD2, SERTAD3, SF1, SIAH2, SINHCAF, SKA2, SKP2, SLC1A4, SLC24A3, SLC25A12, SLC25A23, SLC26A11, SLC35A2, SLC36A1, SLC38A10, SLC39A4, SLC41A2, SMCO4, SND1, SOCS4, SPNS1, SPSB2, SPTLC1, SRPRA, SRSF5, SRSF8, STARD8, STAT3, STMN1, STRBP, STRN4, SUCO, SUSD6, TACC2, TANGO6, TBC1D17, TDP1, TEAD2, TEAD4, THOC1, TIMM10, TIPRL, TM2D3, TMC4, TMED3, TMEM126B, TMEM183A, TMEM184C, TMEM248, TNS1, TOR3A, TPM1, TPRN, TRAF4, TRAPPC13, TRIM35, TRIM41, TSR3, TUBGCP2, UBALD1, UBE2T, UFD1, UFL1, ULK2, UNG, UTP14A, UTP15, UVSSA, VGLL4, VPS39, VPS54, WDHD1, WDR81, XBP1, XPO1, ZDHHC12, ZDHHC24, ZNF106, ZNF22, ZNF256, ZNF266, ZNF415, ZNF500, ZNF559, ZNF580, ZNF583, ZNF593, ZNF93, ZNHIT3, ZXDC

Column: 41467_2021_Article_22068.nxml--NGT
Caption: myotubes changed significantly at twice as many individual sites in cells from individuals with T**2**  CpG sites with differential DNA methylation in opposite directions before versus after differentiation of myoblasts from 14 controls (normal glucose tolerance (NGT)) and 14 individuals with type 2 diabetes (T2D)Nearest geneaGPR153HNRNPA1; HNRPA1L-2; CBX5TLR6AKAP13C17orf97NT5DC1GTPBP8ELMO1SP110HMGA2MYST3COX10UPF3A; UPF3ALOC100124692LRRN3; IMMP2LXPR1ZBTB20RPS6KA4THSD1STX16MRPL50; ZNF189LRRC32; LRRC32TGM5LOC10030240; RASAL2DAB1ST5C20orf79NUMBH2AFX; H2AFXPOU4F1RFC4;RFC4
Genes (22): AKAP13, COX10, DAB1, DENND2B, ELMO1, GPR153, GTPBP8, HMGA2, KAT6A, LIAT1, NT5DC1, NUMB, POU4F1, RPS6KA4, SCP2D1, SP110, STX16, TGM5, THSD1, TLR6, XPR1, ZBTB20
